Paper: PMC13551274
Gene lists read by software from the paper's tables and supplementary files (Rummagene). Names were converted to human gene symbols, whatever the organism studied; row order is not kept.

Column: RA-OLF-D6RA05958A-s001.pdf-11-C3; RA-016-D6RA05958A-s001.pdf-11-C3
Genes (7): C12orf57, C4A, C5, C7, C3, C6, C9

Column: RA-OLF-D6RA05958A-s001.pdf-11-C4; RA-016-D6RA05958A-s001.pdf-11-C4
Genes (6): C12orf57, C5, C7, SUPT20H, C6, C9
